Gene lists read by software from the paper's tables and supplementary files (Rummagene). Names were converted to human gene symbols, whatever the organism studied; row order is not kept.

Genes (2454): GFRA3 H3-4 HS3ST3A1 PRDX1 PLA2G3 CUL4A HNF4A NRIP1 COX5B TOPBP1 SH3BP2 MAPK8IP3 RIPK4 TXK OXTR ATP6V0D2 APOA5 CD55 PIAS2 CYBA ATF6 LMO4 LRP8 FGR PRKACA HS3ST2 THBS1 OAS2 IFI6 IL6 ADCYAP1 FOXC2 GTF2F2 AMHR2 HSPA5 PDIA3 ITGA2 CALM1 ADAMTS3 AP2B1 LGALS8 C5 XBP1 BCKDHA PXN PML ANXA8L1 CTLA4 SIAH1 C1QA GNB2 PTPN11 ITGAV REV3L VIP NASP S100B ATXN1 COX7A2L ATIC IRF5 IFNA17 CD4 CUL1 ZYX CCL1 LRP1 MAP4K4 GFRA2 GRB2 MED28 CHPF IRF7 H3C6 COL7A1 GPIHBP1 HSPA8 CCL3L1 USP4 OASL CCL14 PTK2B SERPINH1 HTRA1 IL5 H3-3A H3C8 PF4 NR3C1 RAF1 ANXA5 NGEF HOXD12 ITGA7 CYB5A ERLEC1 HSP90B1 IL3RA DRD3 TBL3 ITGB1 PTAFR FAM163A DRD4 MAP3K7 ACTB ANXA1 FBXW7 DAXX TYK2 FHL2 DDIT3 MAP3K10 ROCK2 PRKAR2A TNC RASSF1 THBS3 RORA PLIN1 SPHK1 NCOA3 HSPA1B PDYN RUNX1T1 CCR5 CCN1 CDCA7L ATM SNCA H2BC1 COL6A1 CDC6 HLA-DRB4 DGAT2 VEGFD CXCR5 DYRK2 UQCR10 APTX GAPDH COL4A6 PIN1 FGF21 ILK CD9 USP9X BIRC3 EHD2 MED23 SEMA4D FTL GRAP2 UQCRQ GNAI3 SNX1 FZD4 SNW1 OPRM1 ISG20 THRB CCNB2 AP2S1 GLI3 YES1 CCL28 SRGN COL14A1 CAV3 RALA NCF1 TWIST1 ICAM3 OGG1 HDAC6 WNT7B ID1 NR5A1 TNFRSF25 SCARB2 SH3KBP1 SH3GL1 AUP1 MED1 ARAF SOCS3 OPN4 TGFA C1orf146 CSF2 LPIN1 BECN1 CTSG PTTG1 APLP1 NR2C2 PSMA6 PTEN PLIN2 FGF3 CBX4 NPY1R NHERF1 SERPINE1 NRP1 IL6ST F13A1 WNT11 COL21A1 RNF31 KIT PRKAA2 HES5 CD36 CXCL3 EFEMP1 SH3GLB1 ALDH1L1 NOG CXCL14 DNMT3L PTGDR2 PRLR KAT8 ADAMTS4 SKAP2 NMNAT1 SYK HS3ST1 ADAM17 H4C4 COL5A3 F2 IFNGR1 CHST15 GNG3 P2RY1 NOS3 IFNA1 CTSD PSMB1 ADAM15 CD38 GATA2 LGALS1 SIGLEC5 PPP2R3A COL4A2 VNN2 CCR4 IGF1 SDC3 AREG GPX6 CLASP2 TFE3 FGFR2 NPS TNFRSF19 CD63 ATP5F1C NDN ANK1 NFYA HTR1D MAP4K1 CFL1 VLDLR NR4A2 RECK PTHLH GSN GAP43 ADORA3 SHH TUBA4A EPAS1 FN1 ASF1A NRG1 MSX2 S100A7 COX7A2 MICA PSMD14 ZAP70 OXER1 HSF1 PLCB2 H3C10 AJUBA TCF4 CDX2 PDX1 HNF1A FGF4 INPPL1 HTR2C LTB4R ALDH1A1 DPT ITGB7 SERPING1 SH2D3A KDM4A ACKR1 CCL24 IL6R MAP3K3 NFATC3 DDOST GPR18 KNG1 PLA2G2D MBL2 CCL16 XPO1 IL12B FOXO1 B2M PRKCA S100A6 SETMAR ATF3 COX4I1 STAT1 ZNF423 ZBTB17 SHC1 SRC CXCR3 DEK SORBS1 IDO1 LAMA1 WWOX TES SLC9A1 SMARCA5 IFNGR2 CSNK2A1 UNC93B1 PLD2 VASP CHD4 PRKAA1 TIAM2 RNF146 LRPAP1 H3C2 GNG11 PARP14 HLA-DRB1 CXCL11 NFE2L2 NCOA1 MICOS10 APCS RBBP7 RHOBTB1 PER2 INS CCR6 DSP ACTA1 EGLN3 PSME2 NFIA MLXIPL UBQLN1 LMNB1 ESRRA CHRM5 HLA-DPA1 CASP1 COL15A1 AXIN1 NCF2 GRK5 ARHGAP1 IRF9 ENG COL28A1 MCF2L IL2 HS3ST6 CDK1 TAF1A GRK2 NCOA6 GNAQ PFKFB3 ADAM8 PPIA JAM3 IFNG RRP1B PLA2G5 SLC35G6 HTR1F NR0B2 USP2 ITGA1 TFPI CCL5 CA3 S1PR5 SMPD4 PPARD FLNA MMP19 CFD ZFP91 GNA13 BANF1 CD74 RHO IL2RG GRB14 MAPK8IP2 MAP3K11 TPT1 BOK FGFR3 SMAD7 HLA-DMB H3C15 COL2A1 BARD1 H4C16 GREM1 GPR4 HSP90AA1 COL19A1 HLA-DQA1 LAMB2 RACGAP1 RPA2 CEACAM1 HPSE PRKN PRKCI LEP KAT2B YWHAH HSPG2 COL8A2 HBEGF ZIC2 RBBP8 FPR2 S1PR1 NCAM1 FASLG GSK3B L3MBTL2 TSHR EIF2AK3 CAPN3 CLU SOX9 GNAI1 H2AC19 SUMO1 KIF11 ARHGAP22 SMAD4 ICAM1 LAPTM5 MARCKSL1 CSF1R HEBP1 FLT3 HIPK2 PROM1 CTNNB1 CYCS LAMA5 GNA15 HTT RND1 MAPK8 HABP4 MRC2 DRD2 GAST UTS2R BCS1L HDAC8 L3MBTL1 HOXA9 DRD1 SMPD2 COL25A1 TIMP1 SLC2A4 HPSE2 ARNT ATN1 KRIT1 FANCA BABAM2 TICAM1 NOP56 GFAP CCL11 PROS1 ITGB5 SEBOX SIRT2 POLR2A THOC5 FES DICER1 SERPINC1 TIMM8A TRIM28 NR2F2 IDS TNPO1 PTMA SNRPD2 TLCD3A GAL ANXA3 H3C4 KISS1R P2RX7 IGFBP1 C9 SERPINB8 ODC1 BTRC WNT5A BATF C3AR1 SPG7 GRK7 AGO2 COMMD1 MAP3K14 IL23A MAPK12 ARRB1 CLTC LRIG1 RRM2 CUL4B AP2M1 ACTG1 HFE STING1 LPL PTK2 ANGPTL4 GNG2 PROCR IL10 ELOC GPER1 PTPN12 RUNX2 BAIAP2 TOP3B SNX6 H4C15 C6orf136 LIG3 GPR65 CD14 H4C11 P4HA1 TNFRSF14 CTSA TFF3 NPY2R MLN CDKN1B CDK2 ARHGAP45 PHF20 CSPG5 NMBR NPAT S100A4 CXCL9 CD81 JUND ORC2 EDN1 SOCS7 PRL GIT1 TIAM1 IFIT1 PLCB4 GTF2E2 XCL2 B4GALT7 SUMO4 DUSP9 CFTR MMRN1 RIPK2 ATF4 CCL25 CRIM1 MAP3K12 RFXANK TNF CHAF1B STRADB FBLN2 PRKAR1B SDC4 TCEA2 GPC2 GCG PHF20L1 TAF13 BNIP3 IL13 FGF7 CAMP PSMD2 EBF1 MMP13 GLP1R SPI1 CCR1 SMAD5 HDAC3 FCGR2C CASR WRN NKX2-1 HLA-G EPO KDM1A SS18 SOD2 DEF6 CYC1 HADHB VTN NR1H2 RNF185 MCM3 ARHGEF6 CHRM1 MADCAM1 ATG101 CXXC1 CARM1 GNB3 AIP GPR132 PTGES ARHGEF7 MC4R S1PR4 SOS1 RPTOR KHDRBS1 SGK1 ATP6V1H HGF SIRT7 DDR1 GNGT2 ITGB2 CSK CCL21 NTF3 IRS1 RBBP4 RFXAP MADD LPAR2 BMI1 GXYLT1 TNFRSF21 ETFA IRAK2 GPX3 MAP2K6 MMP10 CLN3 ARHGEF12 H4C9 TRIB1 KMT5A GATAD2A ITGA5 NR1H4 MCMBP SEPTIN9 WASL CRADD STAR FOXP2 NFIC ADRB2 PRKCSH CAMK2G BMP4 CD69 IL15 GHRL SLC7A5 CBX3 TNFSF13B TRPC4AP TREM2 SIRPA NTS CCN2 PYY SLC3A2 HDAC9 IP6K2 PRKAG1 COL9A3 COPRS RPS6KA1 COL4A1 ALDH9A1 ECE1 CD99 GALP NPB SDC2 LOX KDR CREBBP RAP1GAP NFYB SNX2 APLNR ETS1 NPFFR2 RBM4 UCKL1 IGF1R MAPKAPK2 FGF1 LTB4R2 SEMA3A PAK2 RARB GABARAP TCF3 FRS3 CASP3 GFPT1 FZD7 FGF18 NPY5R CAMLG TAB2 GRP TAF1 CXCL1 MEPCE CD276 P4HA2 H1-2 RHOD PITX1 LTBP1 PRIM1 SH2D3C VCAN COL23A1 CCL4L2 ZFYVE16 PRDX6 LIMD1 ACVR2B OPRD1 BACH2 TADA2A NCAN LOC100507703 HLA-DRB5 CSN1S1 ITK YBX1 UCP2 PRKAG2 ARG1 SELL ZFTRAF1 PAX8 GPC4 MAPK13 CAMKK2 PRKCH UBASH3A TIMM13 NCKAP1 GPS1 MAP2K4 PPM1G AKAP13 COL6A2 VHL INSIG2 PROKR1 BSG APBB1 UQCRB UBE2D1 ALPP CHD1L TRAIP CDK9 PRKCZ P2RY13 TAC1 AHR PTGS2 GBP1 UCHL5 HSPA4 MCM5 SMAD2 PTGER3 TXN2 MX1 UQCR11 MED17 SAT1 IRF2 NGF CTNNBL1 AGTR2 ZBTB7B ENAH VDAC1 COPS3 SMURF2 CKAP5 BDKRB2 FGFR1 SMARCA4 COL5A1 ECHS1 BGN PLAU CENPA ANXA6 HLA-DOB ARHGAP44 MMP3 GFER POSTN SMN2 ATRIP RXRG PLA2G12B NMS MYB ESM1 CHEK1 FZR1 PRF1 STAT5A HSD3B1 ADORA1 A2M PENK SOS2 APLN NPFF SH2B2 FOSL1 DKC1 GPRC6A RUNX3 OS9 IL11 COX8A ALPL LNPEP NPW VIM LPA ICOS S100A10 FGF23 BUB3 PSMD1 IGFBP5 CCL17 SET MAPT PDPK1 ELANE SREBF2 GINS2 CHST13 CLK1 PTN CXCL6 FST NCOA2 LPAR1 PLEKHG2 H2BC21 CD82 EPHA6 ACKR3 MCRS1 DOCK2 FBN1 NOXA1 HLA-DPB1 JADE1 CTBP1 TAC3 KLF2 MAPK10 LCN2 GNG10 GRK4 NOTCH4 HAMP EPHA2 CPEB1 CDC7 NRTN FLT1 SOSTDC1 PDGFC TBC1D1 APBB1IP LBR CALM2 LEPR ERBB2 MMP14 RRAS2 NTN4 FGF14 CD226 CCL15 SUMO2 GAB2 RHOH RNF2 C1GALT1C1 CHAF1A THAP7 GTF2I VAV1 CCL4L1 PRKAB1 TRIO PSMD8 PIAS4 TP53RK C4B_2 BMPR2 CD2AP DDX17 CRB2 PGK1 IL1A CD79B NFKB2 LTA VEGFB SRY CXCL16 BPTF H3-3B ACTC1 TJP1 BUB1B PTPRC PRKCD GLRX ATR USP7 MAP3K1 RB1 GLI2 NID1 STAM BLK CBLC PLXNA1 FURIN H4C5 TCHH OPRL1 NTRK1 UBB NTSR2 PLA2G4E BAG1 HNRNPK RACK1 RELN GALR1 LAT MCM2 RIPK1 MAFB GNB5 ANXA7 ANXA2 PPP2R1B PKM GTF2B MCM6 CUL2 CHRM2 DDAH2 CBLB NR2C1 CYSLTR2 DNAJB11 DLX4 FPR1 TBL1X CENPC CD83 COL22A1 GRB7 DNTTIP2 CREB1 RAC1 GINS1 ACVR1 CBX7 KAT5 NOXO1 COX6A1 GPX7 SH3GL2 ARTN FZD6 ZNF655 ACE TRIM37 FBLN1 WDR83 RRAS RBL1 DKK1 JAML PSMD7 BCAN CCNB1 FZD5 SMR3B NEDD8 LIPF SORT1 KLF6 RUVBL2 PDGFRB NR1D2 ARHGDIA CD79A GATA4 ESRRG LYST HMMR PLXNB1 WAS MARCHF1 F2RL1 FGF8 FCGR2B RALGDS COMMD3-BMI1 UCN CD5 SND1 DVL2 JAM2 PPBP PSMD3 FGF12 DHX16 DUSP10 NFAT5 GNG5 POLE ADRA2C CSF3R TACR3 AHSA1 GRN F10 NUCLEOLIN GDF15 TFDP1 HS6ST1 TLR1 COL3A1 SLC35A3 ARHGDIB TBP CDK8 CDC25B CSF1 CDKN1A RNH1 SMAD3 EGLN2 HINFP HK1 CCL23 HBA2 IL1B NCAPD2 NBN SIN3A ARHGEF18 FGF10 MOB3C MYD88 HRH4 SPRY1 IL1R1 TNFAIP8 PGF IRF8 ADIPOQ IL27RA CYLD ROBO1 H3C3 RICTOR NCK2 JAK3 EPB41 EGLN1 MAP4K3 ITGA9 ITGA2B EPHB1 NCBP1 LGALS3 SRGAP1 MAP3K13 KRT1 TONSL PTPRJ COL9A1 SREK1 COL11A1 PCBP2 PIK3CB APPL1 COL4A5 TGFBR2 GPC3 SELPLG F2RL2 EXT2 ADORA2B PSEN1 ARHGAP30 HCRT NTSR1 CTSB FCER2 CEBPG TAPBPL IL18 MSN GRM5 HBP1 NFATC4 PRKACG DAB2 TAB3 CXCR6 MAP3K2 GSTP1 IFI35 NMUR1 MAG LRP2 MPO CSNK2B XRCC6 TEK GPS2 UQCRH CCNE1 AVPR1A EEF1A2 BMP7 TNIP2 FOXO4 HTR2A ITM2B STAT3 SHC3 SP100 TAF15 ITCH TBC1D3 H3C13 KLF5 DAD1 ITGA6 VWF ETS2 IRAK1 ABL1 GNAO1 IKBKG CALR TP53 C7 SP7 NELFB CD68 FAS SCAMP3 SSTR2 APLP2 THRA SLC7A8 HLA-DMA PIK3CD RAPGEF1 EMD PLXNA3 CHUK COL18A1 GCGR ADRB3 RASA1 TLR6 MYC USF2 MCAT MCM10 BDKRB1 PKLR NCOR2 ETF1 MITF CRK PGRMC1 PREX1 SLAMF1 RHOV GNG8 NRAS GPX5 CALCR CD3D DNAJC9 PARP1 SELP GTF2A1 FGF2 NFYC HK3 KMT2A HM13 PACSIN3 GNGT1 TLN1 IRF1 EXOC7 SST NPY FADD HUWE1 PLCB1 CHST7 ELK1 F2RL3 COL11A2 TPM1 KAT2A XCL1 TEAD1 GPC6 H4C3 NEU1 DAB1 MRPL58 MT-CYB UBASH3B COG8 FGF19 COL9A2 PF4V1 PLA2G2A TGFBI NPFFR1 P2RY10 SP1 RPA4 SSTR1 GDF5 CCK ALOX5AP SOX10 TNFRSF1A MAPK3 VDR COL1A2 GINS4 PPP4R1 COX6C TLR4 HGS IL9 PLA2G10 KISS1 CD5L PPY ITGAM PIK3R1 KLF4 CREM CXCL8 EPN2 ARFIP2 EPOR GTF2F1 LAMA3 OCLN CYBB CCL27 CD40LG FRS2 DLL1 PTPRD SFN PMF1 TYROBP PLOD2 TGFBR1 PDLIM7 RPS27A GPX4 CCL26 GNA14 PDP2 BLNK UNC119 PAK3 GNG12 CCND2 PDGFA ANGPTL3 HES1 CDK7 STUB1 PRKAB2 PAX2 TIRAP FZD1 CNTN2 NOD1 XCR1 GRK1 DMBT1 LGALS3BP DOK3 HS6ST2 PTH SLK BAZ1B MAP4K2 ALB CALM3 MAP2K1 TBPL1 QRFP P2RY2 EP300 IRS2 VEGFA PLCG2 BCL2L11 MAPK9 CAVIN1 SPARC FCGR1A EPHA4 ABCB1 BCKDHB FER RDX MED12 SPP1 LTBP2 GDI1 H3C7 EGFR HEY1 RHOBTB2 CD47 TRPV1 ARF6 CAMK2B PSME3 CDC25A XRCC1 IGFBP3 CSPG4 MATK ARHGAP5 REG3A C5AR1 TGFB2 TNFAIP3 CXCR1 MRC1 BID FLNC QRFPR COX7C TACR1 PLCG1 RAC3 MAP2K2 GPC5 STX4 DBF4 ARHGEF11 KLF10 ORC3 CD2 PLA2G12A C2 PTGFR HACD3 TMOD1 PLXNA2 TIMP3 P2RY4 ZIC1 MMS22L BIRC5 EEF2 IL17A MED7 PRDX3 HRH3 PROC H4C2 TSC22D3 ARHGAP35 AKT2 ACTN2 SLC2A1 F7 GPR17 C8B PSMA3 CLEC7A MCL1 XAF1 L1CAM DFFB BRD4 PTPN18 COX7B C3 FKBP8 IFI27 PSMB3 OSM TBXA2R CCL4 RPS6KB1 LTC4S FGF9 CCR7 CD3E MSH6 EPS15L1 VAMP2 AR TOP2B SOX2 PAG1 NME1-NME2 APP DNAJA2 NDST2 GNRH2 PRKAR2B CXCR4 SERBP1 UCP3 PIK3R2 POLA1 FZD9 BRCA1 TNIP3 DUSP19 PIK3R3 F3 BAX EFNB1 BCL2L1 INSR CRKL CD28 COL16A1 POLR3C ARID4A UCP1 PIK3CG PLOD1 GRK3 ALOX5 NPSR1 EPS15 TLR2 CCNT1 IRF3 DOK5 ACACB MEF2A SERPINA1 ATAD2 GPX1 TRAF6 GPR55 ALPG NOS2 RAD51B CXCL5 HLA-DRA TNFSF10 CXCL10 FBXO25 NR1D1 MED24 TNFRSF10B MFAP2 SHMT1 H3C14 EGF VCAM1 AP2A2 THBS4 ADIPOR1 APOA2 JAK1 OLR1 CASP5 DECR1 HMOX1 COPS5 CDKL2 GNAI2 CCR3 PROK2 SIGLEC10 PDCD1 ITGB6 PRKG1 HSPB2 HIF1A COL27A1 ADM MET FYN ADRA1B TAB1 PGR TAF1B NME2 USP19 PLA2G2F SPON2 PSEN2 GABRA1 CD86 SCT EZR ADRA2B LDHA ACAN NR2F1 HJURP BCAR1 HTR1E TCERG1 RFX5 CTCF SQSTM1 HRAS ORC4 SSTR4 PSMD13 RAD23A HADH SLC7A6 ADK PARD3 KRT8 GJA1 TTN CCAR1 BCL6 SOD3 NDRG1 FSHR CD99L2 TRHR IKBKB NPHP1 IRS4 DPP4 HLA-DQB1 PIDD1 EPHA5 MMP1 STAM2 DOK2 ATP5PF LAMB3 IFI30 HYAL2 CLEC4M CCKBR MED4 PLA2G1B ID2 GRK6 SMURF1 CBL TBC1D3C H4C12 PIK3CA PPP1CA SLC2A5 NTRK2 RHOF CCR10 CHD7 EPN1 DSC1 ELN H4C14 G6PD RHOA PLAUR VCL DAPP1 TOP2A TAL1 EVL MGMT SOCS2 RAC2 ZC3H12A SLC7A10 CAMKK1 ATP5MK FBXW8 CD247 TSC2 GRM8 TNFSF13 SELE GNG7 ACOT7 IFNB1 HLA-DQA2 IRF4 BTK ESR2 RHOQ HCK NFATC2 COL8A1 PLAT ERG RORB HAT1 COX6A2 KRT19 PRKAR1A RXRA CRH YWHAB LCP2 ASF1B MAP1LC3B E2F1 PFN1 PDF FOS PRPF19 PTPRF ST3GAL1 CDC42 PSMB8 OAS3 PRKCQ FABP7 ADIPOR2 ROR2 CD80 ANPEP CCND1 PCNA PDGFD SH2B3 NR2E1 AKT1 COX7A1 HHEX JAK2 APOE RYK FBXW11 MAVS ACTN4 HAUS7 LDLR SMAD6 TUBA3E CD44 NEDD9 KDM4C PACS1 PRKAG3 ORC6 HSPE1 CCR8 GADD45B TBC1D3F SIRT1 JUN CP PNPLA2 IQGAP1 EDNRB PCOLCE2 CHRD ITGA3 GPR68 KPNA1 RHOU MTNR1B TEC AGRN MYOG TOMM40L SHBG PRTN3 COL6A3 GHSR ABHD5 AGL H4C6 MRAS SYVN1 TP53BP1 ERBB4 WDR1 FMOD DVL1 F5 LMNA ADRA2A SOCS4 GCK TRIB3 TOP1 PDCD6IP CD19 CTNND1 FLT4 MAPK14 GALR3 PRNP IL10RA NUP153 IKBKE UBL5 FPR3 CASP7 MAD2L1 F11R CEBPB ABL2 S1PR3 IRAK3 FSTL1 MSX1 LY96 GLCE CLASP1 H4C13 ALDOA CYP2E1 ARHGEF4 APOC3 SCARB1 NPM1 PRDX2 SERPINB3 PIP5K1C MCHR1 COL4A4 H3C11 RNASEL DLK1 SH3GL3 BRAF SLC2A2 H2AX RASA3 SLC1A2 DOK1 IL2RA EPHA7 H3C1 SOD1 TLR5 YWHAG GABPB1 SHC4 PARVA RARA AURKA CHI3L1 HCRTR1 INSRR CD40 CCL18 SSTR3 PLEK TERF2IP NDUFS1 HTR5A SOCS1 NR2F6 PMAIP1 COL10A1 RET PRKACB RARG FSTL3 FGFR4 NR4A1 TLE1 VEGFC YY1 CLNK OAS1 MEFV PLCB3 MAFF P2RY12 MED6 BRPF3 PSMD12 MLNR FCGR2A UBD UTS2B LYN SLC2A3 CBX1 TNIP1 ERVW-1 RASGRP3 MMP9 CDC25C CHST14 FFAR2 MMP25 UBA52 PIM2 MINK1 PLG VAV2 TCF7L2 LIPE ARHGAP39 CDK4 CCR9 GNRHR SFMBT1 PLA2G2E NMUR2 CRP KRT18 SRPX2 UBE3A POU2F1 TXN CLK3 IFITM1 YWHAE CLSPN EXOSC6 SLIT2 MUC5B NRF1 OPRK1 NFKB1 UBE2K E2F4 NOS1 SPRY2 THY1 CCL3 MAGED1 TP73 GHRH AGTR1 NDST1 ERN1 CNR1 CHEK2 GBE1 STAT5B COL20A1 PRKCG CHST12 FGB ABCA1 CXCL2 BRCA2 PAPPA MX2 YAP1 RNASE2 FBLN5 ICAM2 PSMD10 PARP10 PRKD1 POMC GNA11 TRADD COL24A1 ACVR2A CCL13 S1PR2 BMP2 IL2RB FZD2 RHOG APOA4 CHSY3 GABPA EIF4EBP1 CCL7 TRAF1 RXFP4 PDK1 DHX9 GP6 C1QBP FTH1 TACR2 MAP3K4 GPC1 STAB2 GBP2 EFNA1 EIF3G FGA CASP8 HDAC1 CSGALNACT1 COL12A1 PEG3 SLPI BAZ2A CSF2RB CXCL12 JUP ANGPT2 MAP3K5 IGF2BP1 PSMA2 SPART MYBL2 IL7 FGG RELA PSMD4 PDGFRA IRF6 BRD2 TRIM63 DOCK1 AIFM1 IL4 TFAP2A RANBP9 GADD45A CXCR2 ISG15 TNFRSF1B GAS1 MECOM MAPK11 HLA-DRB3 PRMT3 PLD1 EDNRA NPBWR1 GPX2 PTBP1 BAG4 SUMO3 CD151 LCT NF2 INPP5D HCLS1 IDE EXT1 XPA TGFB1 TBK1 BCL10 SERPINB2 AIRE BLVRA PLA2G6 LCK BBC3 COL5A2 EFNA5 MMP7 PKN1 CHFR PPARGC1A HBA1 ITGB4 CX3CL1 EPHB2 DSE WTIP DCN EPN3 MTNR1A SERPINF2 ATP5IF1 COX5A COX6B1 BAD NOTCH3 GSTM3 NAMPT GDNF DHFR MED14 EPHA3 LPCAT1 TGM2 MYOC H2BC14 RAD23B HKDC1 BMPR1A MINDY4 ESR1 BIRC2 HK2 FASN RPA3 HCST FOXM1 ELAVL1 CHRM4 RUVBL1 FZD3 CERT1 RAG1 HSPD1 SMN1 COL13A1 GATAD2B EDN3 VAV3 P2RY14 SCGB1A1 APOA1 ANP32A STC2 PSMB2 CDC42EP5 SH3GLB2 IFNA2 STAT6 COL1A1 LPAR6 PRMT5 NCK1 CHRM3 CASP10 MUC2 H2AC18 SOCS5 MCM4 RNF41 HIF3A ATF2 CRHR2 GLI1 TBC1D3G RING1 PRMT1 RCC1 TSPAN33 ANGPT1 GFI1B ANXA4 HMGB1 SKP1 MAPK1 TRIP6 HSPA2 ATP5F1B AP2A1 BRD7 CHST3 ILF2 MT-CO1 THBD PIK3R5 PHB1 HAS2 GNG4 LCA5 NCOR1 OXT ZNF384 H2AC20 RETN NOTCH1 MT-CO2 MUC1 SLA2 UQCRHL GAB1 FFAR1 PMCH PCDH15 AKT3 CYB5B HLA-DOA TRAF2 COL26A1 GNA12 WWP1 IL16 GALR2 MDM2 DYNLL1 CXCL13 MT-CO3 ZWINT HLA-C MCM7 CTF1 PSMD11 HIRA NPBWR2 IL3 ACAT1 GATA5 HDAC2 NPPA SLC1A3 UBQLN4 F8 CAV1 EDN2 JAG1 LYVE1 PIP4K2A GC GNB4 FKBP14 BDNF LTF DYSF CDC45 BMPR1B TAT CIITA RAB7A EZH2 PDGFB DLX5 PKD1 ARHGEF2 TYRO3 CCR2 HNRNPU MAZ ITGAL GNG13 KRAS FAU H2AZ1 USP21 BCL3 UQCRC2 TGFB3 NOX4 SERPINF1 TNFSF11 NR2C2AP NEDD4L MARCKS ORC5 SSTR5 BAK1 CCL2 NRP2 CD163 H3C12 SETDB1 SVIL LIPC COL4A3 PTGER1 TOPORS MAPK7 IL12A LPAR3 HTR1A GAS6 F2R USF1 MECP2 BCL2 PTPN1 NNAT XRCC5 DVL3 AVPR1B IGF2 GNB1 UST SDC1 MACROH2A1 IVL TRH ATP6V1E1 CHST11 MAP2K7 GNRH1 ITGA8 UTS2 NFATC1 MBP HS2ST1 FZD8 APAF1 CCL19 CCL20 FANCG PSME1 NRBP1 CX3CR1 SHC2 PTS STK11 ITGAX XIAP TRAF3 EBI3 ZHX2 ACACA SRFBP1 S100A9 MYOD1 MAP3K6 BCR MCHR2 ADRA1D HSPA1A SNX4 HAX1 SSRP1 H4C1 SEMA3C NGFR PSMB4 CAP1 PLA2G4B PLK1 CHPF2 PRMT2 CDK19 B3GALT6 SRF TRIP10 H4C8 NOX1 TIMP2 LIF RB1CC1 CDH5 RORC WASF2 NEFM APLF LPAR4 YWHAZ EGR1 GPI CDH1 PPARG HTR1B PLA2G2C CYSLTR1 JMJD7-PLA2G4B MTOR PLN DIO2 PLSCR1 APOB CHSY1 AURKB CYTH1 RTN4 NACA FOXA1 AASDHPPT CD3G CBX5 RXFP3 GDI2 GRPR CDT1 GFRA1 PARP2 MAD2L2 IFIT2 TBL1XR1 ITGA4 ADRM1 NAP1L4 PTGDS FOXL2 TARDBP COL17A1 EIF4G2 ATPAF1 TNK2 ERRFI1 MAF PMF1-BGLAP WT1 CA2 BNIP3L PSMD6 KAT7 CCL22 PDK4 CCL3L3 PIK3AP1 DEPDC1 STX2 PROKR2 RBPJ GRB10 HTR2B AGT TMEM201 ESRRB ICAM4 P2RY6 UBQLN2 ARRB2 ERBB3 FCGR3A NCF4 GIPC1 PRKCE AGRP OPTN NMU BIK FOXA2 PLA2G4A BCLAF1 ACTN1 PROK1 REL CISH RUNX1 F9 PAK1 FOXP3 DLL4 HSPB1 TSC1 SREBF1 BTC CCL8 AMFR PAK4 CCKAR PPARA COL6A6 CDC5L SUFU CITED2 ARHGEF1 IFIT3 IFNA21 MMP2 HCAR2 UBC LOXL1 THBS2 NFKBIA KRT12 NOD2 CDKN1C ADAR PNOC RHOB SIRPG LAMC1 SIAH2 DES CD59 JUNB TNFRSF11A SERPINA5 HNF4G POLA2 UBE2I NEDD4 DNMT1 CYP1A1 RALBP1 SH2B1 PTPN6
Column: 12263_2014_439_MOESM6_ESM.xls-Tissue_inflammation-displayLabel
Caption: Supplementary material 6 (XLS 3479 kb)

Paper: PMC4252261 (part 2 of 2)
